Paper: PMC9526605
Source: Rummagene, which extracts columns of genes from supplementary tables. Genes are given as human symbols even where the study used another organism, and not in the table's order.

Column: 4779811.f1.docx-0-Gene_symbol
Caption: Supplementary Table 1: The DEIRGs between adjacent nontumor and tumor tissues  Click here for additional data file
Genes (386): BMP5 LYZ TLR7 CSF3R LIFR EGF PIK3R5 SDC1 PF4 NRTN IL3RA BMP7 GPR17 IL6R CX3CR1 CALCRL ADM CRIM1 PRF1 CXCL13 PGF RXFP1 LILRB3 HGF GUCA2A S100A5 FPR2 COLEC10 FGF10 KDR PROC BMP8B RAET1L CAT FCGR3A PCSK1 PTX3 NR5A2 COLEC12 IL18R1 ICAM1 RETN MSR1 IL33R CNTFR LGR4 INHA CD40LG NR4A3 NCR1 CCR1 CMTM2 PSMD14 SFTPA1 LCN2 AMH CXCL6 PPBP PI15 HTR3C CXCL2 AGRP FGF7 CD70 CYBB BMP2 WNT5A CXCL16 OBP2A ACVRL1 ADRB1 ARTN KLRD1 JAG1 IL36R HLA-E CACYBP AGER NFKBIA LCN12 FAM3C NR3C2 S100P CGA LTBP4 GCGR SEMA4C IL18RAP NRG4 DUOX1 THBS1 ADRB2 PSMD2 HLA-DQA2 HCST CCRL2 PI3 MMP9 DMBT1 GMFG ACVR1C BDNF TNFSF4 DEFB126 CD4 DKK1 NTF4 IL2RA ENG HSPA6 BPHL S100A14 BIRC5 WFDC2 EDN2 CXCL14 AGTR2 NDP IL11 CCN1 NFKBIZ HLA-DQB1 LTB4R SSTR1 THPO NR4A1 RBP2 CD244 PLAU CETP CD1A INHBE AQP9 CALCB FGF11 SEMA3G GAST CARD11 CRABP1 CHGB INSL3 PTGDS IL22RA2 AVPR2 MASP1 NOX1 ANGPTL7 IL16 RAC3 SCT IL31RA ELN IL6 OXT TLR8 AGTR1 S100A16 SAA1 IL6ST TNFRSF21 CORT KL PSMC4 JUND TGFBR3 ARG2 TFR2 TNFSF12 CBLC PAEP TNFSF11 NR5A1 FGF18 CTSG SCG2 CST4 GALR2 S100A3 MAP3K8 SHC3 ANGPT4 RBP4 CCN2 LBP CCL14 ULBP3 SOCS3 ULBP2 FCGR3B CCR8 GNRH2 CTLA4 F2RL1 RNASE7 MCHR1 HDGF JAG2 HLA-DRB5 PPARG PRKCQ CRABP2 PGLYRP3 CCL25 STC2 BMPR2 PIK3R2 AHNAK HLA-DPB1 INSL4 HLA-DPA1 PTGER4 OLR1 HLA-DRA IL23A FLT4 HSPA1B S100A7 EGFR CGB7 EDNRB IKBKE UMODL1 LHB MIA ITGAL IL17RD CCR3 IL7R S1PR1 CTSS NPPC SLPI FGF19 NPR3 RXRG IL17C CXCL3 FCER1G ICAM2 CCL26 FGR PDGFB VIM EDN1 PTGFR TNFRSF18 HLA-DRB1 APLNR SLC11A1 S100B CXCL12 HCK LEPR SORT1 MC1R CCL21 FGFR4 SLIT2 IL1R2 NR2F1 CCL23 GDNF IFNE PDF PDIA2 TLR4 TIE1 SLURP1 HLA-DOA HNF4G TEK PAK1 BMP8A MET TNFRSF25 PRDX1 SAA2 TNFRSF9 CSF3 FPR1 ISG15 NPR1 ROBO2 FGF2 LOC102724971 IL22RA1 HMOX1 TGFA LTB4R2 S100A2 HTR3A TGFBR2 SPP1 NDRG1 HAMP CDK4 CCL7 SEMA5B IL33 SEMA3A LTBP2 A2M CCL18 MMP12 GDF10 NR4A2 GREM1 TNFSF18 CD74 IL12RB2 FABP4 ZC3HAV1L S100A11 HDAC1 SFTPA2 CD79A ANGPT1 CCL19 CCL24 ANGPTL1 PDK1 RARG PROK2 NMB IL5RA IL20RB MIF ARRB1 CCL2 REG1A SH2D1B MUC4 PGLYRP4 CMA1 MDK CDH1 IL17D SEMA5A SYTL1 SEMA6A ADM2 ITGAV APLN PTH1R PLXNB3 SFTPD SEMA3B FGF14 IGL DLL4 CRLF1 SSTR2 GPI VIPR1 MARCO UCN PNOC UCN2 TYROBP S100A7A CAMP FABP7 SEMA4B CXCL10 TNFRSF17 PDGFRL TNC LEFTY2 TUBB3 TNFSF13 FOS DES BTK OGN HBEGF VGF NOX4 C5AR1 CLDN4 C8G CMKLR1 PSMD11 PTHLH NR0B1 CXCL9 GAL

Column: BMRI2022-4779811.nxml--Variables
Caption: the higher pathological stage was associated with a higher risk score (P = 0.013; **Table 1**)  Relationships between model variables and clinical variablesTHBS1MMP12S100A16PLAUCRABP1RBP2NFKBIZDLL4RNASE7IGKV1-6IGLV4-3IGLV4-60SEMA4CLTB4R2GREM1IL33INHAJAG1NRTNPDGFBPNOCFGFR4GCGRHNF4GLGR4SHC3Risk score
Genes (23): INHA GREM1 RBP2 PDGFB NRTN NFKBIZ LGR4 THBS1 DLL4 FGFR4 S100A16 IL33 MMP12 HNF4G LTB4R2 PLAU JAG1 CRABP1 PNOC GCGR RNASE7 SHC3 SEMA4C
